Paper: PMC3387320
Source: Rummagene, which extracts columns of genes from supplementary tables. Genes are given as human symbols even where the study used another organism, and not in the table's order.

Column: v1.xml-Table_3-Gene_Symbol
Genes (10): BUD23, CDC42, DGCR8, GSTK1, MYH11, PCBP1, PFDN1, PRKAR2A, TCERG1, TPM1
